Paper: PMC4099018
Source: Rummagene, which extracts columns of genes from supplementary tables. Genes are given as human symbols even where the study used another organism, and not in the table's order.

Column: 1755-8794-7-40-S1.xls-Blatt_1_-_Tabelle_1-Unnamed_0
Caption: interactions among genes. This information is encoded by the values shown in Additional file **1**  Additional file 1Prior knowledge formatted for subsequent GRN inference. Prior knowledge obtained from Pathway Studio and formatted for NetGenerator V2.0. After manual review of the respective publications this knowledge was converted into a knowledge matrix. The knowledge is represented as follows: There is a connection (encoded by 1), there is no connection (0), there is an activation (10), there is an inhibition (-10) and no information is available (NA). These labels follow the approach of soft integration of prior knowledge  Click here for file
Genes (24): BMP4, CHST11, DLX2, EDN1, FGF18, FGF2, GHR, GLI2, GLI3, HMGA2, HOXA11, LRP6, MSX1, OSR2, PRRX2, PTHLH, RELA, SMAD3, SNAI1, SNAI2, SOX9, TGFB1, WNT5B, WNT9A
